Source: Rummagene, which extracts columns of genes from supplementary tables. Genes are given as human symbols even where the study used another organism, and not in the table's order.

Genes (6): CCR2 S100A8 CD14 CD68 CX3CR1 CD163
Column: v1.xml-TABLE_1-Gene_protein

Paper: PMC6869333
